Paper: PMC11280200
Source: Rummagene, which extracts columns of genes from supplementary tables. Genes are given as human symbols even where the study used another organism, and not in the table's order.

Column: AJA-26-389.nxml-Supplementary_Table_2-Chr_position
Genes (123): ABCC1, ABHD11, ACSS3, ADAM2, ADAMTSL1, ANAPC7, APLP2, ASAP3, BCL2L13, BRD1, CACNA1G, CAMSAP1, CAPN2, CCKAR, CDC25B, CFHR4, CIZ1, CLUH, COL22A1, COL6A6, CPD, CROCC, CSMD1, CTNND2, DDIT4L, DDX41, DHX57, DNAH7, DOCK1, DSP, DUS4L, ECPAS, EFL1, EIF3C, EPS15, F2R, FAM107A, FBXO10, FIP1L1, FLNC, FRK, GJA10, GLRA3, GRID2IP, HACD3, HIVEP1, HMCN1, HNRNPLL, HOXC8, HSH2D, HTR2B, HTR7, INKA2, ISY1, ITIH3, ITM2C, ITSN1, JUP, KDM4B, KIAA0825, KIDINS220, KLHL9, KMT5A, LGR6, LPAR5, LPO, LRCH4, MAP4K5, MFSD11, MMP26, MRPL34, MRS2, MYH10, NBEA, NET1, NSMAF, NSUN5, OSBPL6, PAOX, PAPSS1, PBX4, PDE4A, PDE7B, PDPK1, PIK3C3, PLCZ1, PLEKHA3, PPIP5K1, PPL, PTPRG, RAD54L2, RASSF1, RELN, SASH1, SBNO2, SCML4, SDK2, SEMA5B, SH2D4B, SLC12A8, SLC25A52, SLIT1, SMARCC1, SPIRE1, SRP72, STIM1, STRN, SV2C, TBC1D16, TM6SF2, TRAPPC8, TRIP6, TTYH1, U2AF2, VPS16, VWA2, VWDE, WNT16, ZBTB21, ZBTB8B, ZNF319, ZNF728, ZRANB3
